Paper: PMC13654798
Source: Rummagene, which extracts columns of genes from supplementary tables. Genes are given as human symbols even where the study used another organism, and not in the table's order.

Column: v1.xml-Table_3-Gene
Genes (41): SERPINF1, EFEMP1, SERPINA1, H4C1, AZGP1, HBB, C4B, C4A, NPC2, TPI1, APOA4, LRG1, SAG, PTGDS, APOA2, ALB, HP, AHSG, RBP4, C3, APOH, HPX, CTSD, CST3, APOE, VIM, DKK3, APOD, APOA1, CSTA, TF, SERPINC1, A2M, ACTB, RBP3, RNASE1, ORM1, ACTG1, GC, GSN, PFN1

Column: 41598_2026_61592_MOESM1_ESM.xlsx-Vitreous_Proteome_876-Gene
Genes (809): CNMD, PLXDC2, APOL1, PROS1, SNED1, HSPA1A, GALNT10, C5, CA1, GNGT1, PLD3, METRNL, CFL1, SERPINB1, ADAMTS5, NBL1, ARVCF, SCG5, RBP4, GPM6A, YWHAE, FUCA1, TNC, SERPING1, APCS, CRYGS, SERPINE3, PODXL2, MSTN, SH3BGRL3, COL6A3, ARHGDIA, HTRA1, SLC34A3, GPX3, APLP1, SDCBP, PCSK5, CARTPT, KBTBD3, CFI, SPOCK2, PLOD1, TGFB2, POMGNT1, ITGAX, TLN1, PTPRZ1, NPTX2, ZNF23, PRPH2, ITM2B, VCL, C18orf63, SERPINE2, FCGBP, AFDN, CNTFR, FUBP1, CTSA, IFI30, GRK1, OLFM2, SLPI, GDI2, NEK11, ARSB, PTPRG, TYMP, ITIH1, PRAP1, DPYSL2, ARAP2, ADA2, TTN, ITIH2, KERA, KIF16B, NPTX1, C9, CRYBA1, ICAM2, HNRNPL, RARRES2, ZZEF1, B2M, MARCKS, F12, MEX3A, CP, BRD8, APOC2, C1QTNF5, S100A4, LCN1, DNASE2, NELL2, TUBB, UGGT1, PSMC4, C3, HNRNPD, EGFLAM, SFRP2, CANX, HNRNPU, SAG, ITIH3, F2, CRYAB, GC, ELANE, SDF4, CA11, C1RL, CRYBB1, GOLIM4, SERPINI1, CKB, OLFM1, HRG, GOT1, HNRNPK, LAMP2, RBP3, HSP90AB1, FAM174A, TUFM, JCHAIN, FARP2, H3-4, CHI3L1, IGF2, CTSH, FLG, MPO, TMED2, LYZ, HSPB1, AGT, DPP3, EFEMP1, OGN, CSPG5, EPB41L2, GLOD4, TENM4, NAXE, TALDO1, PAPLN, GNS, HP, CFHR2, CTSG, CDH13, CADM2, C4B, IL1RAP, COL18A1, BCAN, RLBP1, COL1A1, PIP, PLXNB2, RHOA, TXN, HSPA5, OAF, ANXA5, LTBP2, EEF2, NRXN3, THBS4, NCF2, HEXA, ST13, RBP1, AMBP, GLRX3, GPR37, MMP2, RPL11, GOLM1, COMP, PSMA1, HSPA8, YWHAB, SERPINA5, KLKB1, ACTB, PCOLCE, WIF1, FMOD, RAB5A, STC2, PLA2G15, PRDX2, ENOPH1, C7, LSAMP, PROC, TPM3, BUB3, SERPINA7, PDE6B, PDIA3, NEGR1, HBA1, FCGR3A, GPI, MSN, SPINK4, NEO1, SELENOP, FRZB, S100A9, FAM3C, LCP1, AIF1, FBN1, SERPINA4, DEFA1, CHST12, GSN, VCP, ACAA1, NUCB1, CALR, NDUFAF5, GDI1, PYCARD, ANG, GAA, TMEM132A, H2BC4, SEMA7A, CDHR1, TDRD1, CTBS, RNASET2, ISLR, FABP5, HYOU1, ABI3BP, LDHB, LAP3, KRT19, CRYBA4, HPRT1, S100B, NRCAM, QPCT, EEF1A1, MYH9, CLEC3B, CLUL1, GALC, SELENOF, FRMPD1, CD163, SPOCK1, EIF4G2, APBA1, CFH, ITGB2, SERPINA6, LDHA, CTSD, FSTL3, LFNG, LBP, C1QTNF3, CNGB1, SERPINA3, ECM1, ESD, CRYAA, COL9A3, MYH11, VIM, APOE, PSME2, APOC1, ATP6V1A, BCHE, TIMP2, SORCS1, TUBA1B, USH2A, PROM1, FN1, TSPO, MICU3, TRH, RCOR1, GAPDH, LEFTY1, VGF, DKK3, NPC2, HLA-DRB3, COL9A1, CRYBB2, FSTL5, CLPX, PGLYRP2, MGP, CPB2, IGFALS, PLG, CUTA, PGD, COL9A2, TGFBI, NAGLU, GPLD1, C8A, RGMA, IMPG2, EHBP1, C1QC, SERPINE1, CTSL, RAB10, C1QA, APMAP, LUM, MDH2, SCG2, C1QB, LRP1, CA2, SLC24A1, P4HB, LGALS3BP, LRRC4B, CNDP2, SHBG, CD9, ARSA, TKT, ATP1B1, RPS27A, TGFBR3, IGFBP7, CANT1, KIF23, KPNB1, CST7, FGA, KIAA0408, CAP1, DAG1, CALM1, PEA15, TAGLN2, NQO1, ATRN, FTH1, UNC5D, BOC, H4C1, CD55, PITPNA, PRAMEF25, LSR, CDC42, NRXN2, CD44, ARR3, PARK7, NAMPT, ALDOA, CSF1, HNRNPH1, APOF, RS1, NRDC, ARF4, HNRNPC, MSLN, MARVELD2, C1R, SERPINC1, CHIT1, GOT2, SAA1, DCD, NLRC3, TET1, CAPZA1, ANXA2, LMNA, PRNP, LMAN1, ICAM1, COL2A1, ECHS1, SERPINA10, SHISA5, APOH, BTD, RAB1A, RPS7, S100A8, C8B, GNAT1, LRG1, VSTM2A, CTSS, GAS6, IDH1, COLEC12, RAN, CRP, ALOX5AP, GGCT, MFAP4, LASP1, ADAMTS14, OLFM3, CAPG, MYOC, OLFML3, B4GALT1, RNASE6, AKR1A1, SERPINB12, WFDC2, P4HA1, MCFD2, ROM1, HPX, CPAMD8, SEZ6, A1BG, PPIA, COL1A2, ARPC2, CYRIB, ORC2, CD63, VASN, AHSG, ABCA4, IL6ST, HSPG2, CHRDL1, NCCRP1, ANXA1, CPE, APOA4, AFM, NAGK, ASPH, IGFBP5, PPP2R1A, C2, FSCN1, DSG2, FCER1G, LGALS1, CLSTN2, LMNB1, PSME1, RARRES1, FUCA2, SLC16A1, SOD2, APOD, COL11A1, SEMA3A, H2AC4, C1S, H1-5, ME1, TTR, GALNT2, PCSK1N, HLA-DRA, PCSK2, FLNA, ROCK1, TPP1, SMCO1, SERPINB4, SMARCA4, PVALB, REG1A, RNASE4, ASAH1, S100A10, ADAMTS1, THSD4, GANAB, SHISA7, RPS5, PTGDS, MMRN2, CCN2, VTN, TRPM2, S100A7, FTL, TF, F13A1, S100A11, NECTIN1, BLMH, CD14, HEXB, CHL1, PON1, F9, SKP1, APP, PRKCSH, AHNAK, ARG1, NFASC, ALB, PPP1CA, GPX1, MINPP1, FETUB, EYS, PCBD2, APOC3, ARPC3, CTSZ, FBLN1, IGFBP4, GGH, CACHD1, HEG1, ATMIN, LTF, AGRN, PDIA6, PRDX6, PLBD2, CUL1, CFD, NHERF1, GSTP1, SEMA4B, PFN1, CYTL1, MDH1, PPIB, ARF1, OPLAH, DDR1, SERPINF1, SUSD5, NPVF, RAC1, CAPZB, DBI, MAN2A1, CLIC6, SERPINF2, STIL, CLSTN3, PDE6G, A2M, LAMP1, PRCP, DPP7, S100A6, SEMA3B, TPI1, VCAN, CFB, NUCB2, TNPO3, HNRNPA2B1, SERPINA1, AGA, SPON1, NUMBL, IGFBP2, MET, ENO1, MATCAP1, EIF2AK4, SPARCL1, SPARC, PSAP, IFT172, HBB, RPLP1, CENPA, FCGR2A, APOM, SH3RF2, GNAI2, DNAJC3, NCAM1, HNRNPA1, ALDH1A1, RELN, PLOD3, BPNT2, THBS1, SOD3, HSPA13, SLC3A2, C8G, FSTL4, CADM3, C4A, PRPF6, CADM1, GBA1, CNGB3, TMEM215, PI16, IGFBP6, PRDX1, YWHAZ, IQGAP1, APLP2, RTTN, DIPK1C, B4GAT1, CLU, CADM4, CYP21A2, DCN, PROZ, PHPT1, YWHAG, TDRD6, CD81, CSF1R, IDS, LIPA, RCVRN, VWF, PAPPA2, TK2, LRP2, MAN1C1, ORM2, DSC2, LGMN, COL5A1, COL22A1, CRYGA, PTMA, ARHGDIB, UACA, FGFR1, HABP2, NTM, FAM20C, OMG, COTL1, SFRP1, NTRK2, LCN2, PIK3IP1, RTBDN, ITIH5, TIMP1, CLN5, CHGA, PEPD, KNG1, SZT2, MANBA, FSTL1, LORICRIN, SH3RF1, HSP90AA1, HLA-DPA1, ALDOC, ATP6AP2, RPL7, MEGF8, PGAM1, GSTO1, ACTR3, PLTP, SEMA3F, PSMB7, CST3, GNB1, CNTN1, EZR, CPVL, HBD, LMAN2, ACTG1, ITIH4, MPZ, SAE1, SUMO2, CLTC, LECT2, LYVE1, S100P, H1-4, SCGB1A1, WFIKKN2, INCENP, SIAE, TNR, CSTA, SPP1, CTSB, IMPG1, RPLP2, MST1, DAPK1, SMPDL3A, PPT1, HSP90B1, TMSB10, CST6, CNDP1, ACTN1, OPTC, FLT1, CHGB, EFEMP2, FGFBP2, GPR37L1, PAM, ACP2, RHO, EIF5A, GALM, SCG3, CORO1A, C6, SNX3, ORM1, VWA1, EIF4A1, GLRX, CLSTN1, TRIM3, RPL5, CLCNKB, GRIA4, NAGS, ATP5F1B, GPR4, PTPRS, ENO2, AZGP1, PRSS1, CDH3, ACTA1, SEZ6L2, CPQ, PDCD6IP, MAN1A1, PDE6A, NEU1, CDH2, CAT, F5, CACNA1H, SOD1, MIF, ACTBL2, GUK1, CYP27A1, COL6A1, CPN2, MGAT5, PKM, FBP1, RTN4, CSTB, KPLCE, APOA2, LOXL1, PTBP1, PGK1, QSOX1, CTSF, SERPIND1, IGFBP3, PEBP1, ATP6AP1, RNASE1, FGG, CRTAC1, SLC2A1, CLIC1, PEBP4, GM2A, PRELP, SAA4, CFHR1, LTA4H, FGB, APOA1, PCMT1, TMSB4X, SLC25A4, CYBB, ZBED1, GPNMB, ENPP2
